Paper: PMC10192061
Source: Rummagene, which extracts columns of genes from supplementary tables. Genes are given as human symbols even where the study used another organism, and not in the table's order.

Column: v1.xml-Table_1-Gene
Genes (6): IFNA1, XYLT1, IFNB1, TLR3, IFNAR1, JAK1
